Source: Rummagene, which extracts columns of genes from supplementary tables. Genes are given as human symbols even where the study used another organism, and not in the table's order.

Genes (1850): MTHFD1L, BUB3, MPP7, PPP1R18, MYH10, GNAQ, CFL2, MDH2, SPCS2, SUPT16H, HCCS, NPM3, ESYT1, NXF1, ITCH, CLK3, PNN, PDXK, GSTP1, KRI1, UQCRFS1, DLST, DNM2, CDC37, RPS9, CDK1, NUDC, SRPRB, CDC5L, THOC5, FMR1, KPNB1, GPKOW, TRMT10C, AIMP1, NVL, TBL3, RBM28, ATAD1, LRCH4, NDUFA8, DIXDC1, FIP1L1, CLASP2, AIDA, PRDX2, ABT1, LRRC40, SOD1, IPO5, DDB1, PRPF40A, CLDND1, NOL10, RBM39, ZDHHC5, AMOT, PTPN11, LETM1, SRSF10, MRPL54, PPP6C, TP53, RECQL, TARDBP, ABCE1, ZC3H7B, H1-3, PYCR2, SLC25A1, LRCH3, EIF2B3, MRPS7, RBM8A, CNNM3, DNAJC17, TSLIG3A, HTATSF1, PRKACA, GANAB, CHD4, ETF1, CSNK2B, CPVL, PDCD10, RPL4, SPG11, PRPF6, RBM42, GFPT1, ESPNL, CPNE1, HCFC1, HSPA4, PPIH, AKAP1, DOCK8, MRPL55, RBM5, WDR48, PRDX1, UBTD2, HSPA9, NOC3L, RPL21, TJP1, ARHGAP21, EIF4H, NOP56, LRCH2, MCCC2, ECI2, HSPA14, MYO6, DPYSL3, PRIM1, PLEC, ACTL6A, TMA16, DDX18, NAMPT, ATP5PB, MYO5A, PHF6, NEFM, UTP18, WBP11, RPS24, PDS5B, SSBP1, RANGAP1, CCDC124, VIM, DYNC1LI1, PDS5A, INPP4A, RPF2, NONO, IARS1, PRRC2A, HUWE1, ARPC2, FARSB, UROD, U2AF2, ANXA6, CEBPZ, SLIRP, HRAS, MATR3, NCBP1, HINT1, AMMECR1L, TOMM20, JMY, SNRNP200, NME4, PRPSAP2, RMDN3, VPS51, TUFM, SF1, PDLIM5, SRSF9, SF3A3, RELA, COIL, SFPQ, MELK, TMEM43, SRPK1, NMT1, SF3B5, SNRPF, ATAD3B, PPP2R2A, USP15, NFKBIL1, CCDC47, DNAJA1, ZRANB2, INTS3, FMNL3, GTF2H4, RTN4, NISCH, RPL14, DNMBP, SMCHD1, HSPE1, ITGAM, PALLD, OSBPL8, CHERP, AMOTL1, ACTBL2, DDX1, RPS12, MCM4, KIF11, ALDOA, NDUFV1, RPL7L1, RPSA, MRPL41, RIF1, SPTAN1, LIMCH1, TKT, HSD17B12, HDAC1, GSPT1, NEXN, RPS2, ITPRID2, SVIL, UHRF1, RPL10A, RPS15, AKR1B1, MT-CO2, MTFR1, RBM14, PRPF19, DLG1, UBA1, FARP1, NDC1, RSL1D1, CALU, SRSF5, BCL7C, GTF3C4, PPAN, OSTF1, UQCRC2, P4HB, MYCBP2, ATP6V0A1, SNRPA, LTV1, PCDH10, CACNA2D1, ALYREF, EIF3G, EIF5, RPS15A, KDELR2, RTCA, EIF3I, TNPO3, AKR1A1, RFC3, GRPEL1, CIBAR1, DECR2, LIMD2, HOXA5, DARS1, CIRBP, DSG2, SNRPD1, MYL6, TRAPPC3, APC, ITPA, RUVBL2, IGBP1, PSMC6, HDLBP, PRKAA2, CCNB1, YES1, HNRNPUL1, PFKP, NUP205, TFCP2, IRS4, LMNA, RFC2, PDCD6IP, SIPA1L3, BCAS2, HSP90AB1, KHSRP, NSF, GIGYF2, EEF1A2, GNB2, RAPH1, ERLIN2, TOM1, DBR1, CAP1, MPI, PRRC2C, MARCKS, SNRPE, KDM3B, EPS8, ALG8, SHKBP1, TK1, HMGA2, BAG5, SNRPA1, MICALL1, CDCA3, HNRNPAB, PRKG2, SLC25A13, SPEN, PTBP1, LRCH1, NHSL3, PRKRA, ABCD3, EXOSC8, LZTS2, SLC25A3, SPECC1L, ARL6IP4, GTF2F1, ACAP1, SSR1, KCTD17, LAP3, GMPS, MARCKSL1, RPS13, DARS2, ATIC, CDC73, PSMB2, GNB1, SF3B6, PSME3, COPB2, CKAP4, CACNA2D2, MACF1, SRP14, HYOU1, VBP1, PRDX3, YBX1, HNRNPH3, DAP3, PEAK1, DIMT1, DDX42, CYFIP1, RUVBL1, ANLN, TPRN, PICALM, DCTN1, NACA, CHORDC1, FAM91A1, RPL13, TPX2, AP2A1, YWHAQ, CFL1, ENAH, ATP1B3, CORO2A, SERBP1, NUFIP2, MBD3, CLNS1A, ARHGEF2, FLII, CAD, ANP32E, CNOT1, ZC3H15, YWHAG, BASP1, SMC2, ARHGEF12, RPL15, EIF2B2, SF3B4, ASCC2, RALA, EEF1E1, BAIAP2L1, RASAL2, VAT1, JCAD, ARPC1B, DCXR, DDOST, IK, TRAP1, DOCK6, RRAS2, YARS1, RPUSD3, PRKAA1, POLR1B, CTNND1, TBC1D10A, PDE8A, CPSF7, PFKFB2, FBL, DBNL, CTTN, RNH1, EPB41L5, DLG5, NDUFA10, LDHB, SRP72, PSMD3, PTBP2, MAP3K7, POLA1, SAP18, SRRM1, UACA, GEMIN4, IDH3B, SCYL2, EIF4G1, GLIPR2, ZC3HAV1, GINS1, HIP1, TAGLN2, PES1, PYCR1, PACSIN2, PSMD6, ACTR3, ELP3, COX7A2, CTNNA1, NUP62, USP54, OAT, DHX9, AP2A2, NDUFAB1, DNAJC8, TWF2, TXNDC12, LMO7, RPS28, GPX4, GRB2, POTEE, SH3BGRL3, UQCRC1, HNRNPR, ADAR, PALM, HNRNPA2B1, UBE2L3, SNRPD2, TTC39B, HSPA5, DDX6, FUBP1, PDK3, GSK3A, DCAF8, YAP1, MRPS27, DYRK1A, PSMB7, SLC16A10, PRDX5, GLG1, PRKCD, SF3B3, H1-4, EIF2S1, CTNNAL1, PDCD11, DDX21, RPL27A, FLNB, RBM18, MIB1, EMG1, PACSIN3, AHCY, RPL28, TAB1, PATJ, NDUFS3, LRRFIP2, TPM4, POLR1A, PFN1, TMOD2, GLE1, SMARCD1, ELOB, PCMT1, RPL12, ACTG1, MRPL46, PPP2R1B, CCNY, DSP, ELAC2, C8orf33, TXN, DRG1, GRWD1, GNAZ, CPSF4, LARP1, CAPN5, SIPA1L2, UPF1, GRK6, RPL34, CADM1, UBXN1, PPP1CC, RNF126, ARL1, CNTFR, RCC1, SBF1, SNTB2, BSG, EXOSC5, OGDH, IPO7, PRKDC, TIPRL, LSM12, VAPB, LAGE3, HSPD1, ENO1, GPI, MTHFD2, GART, FMNL2, KCTD3, PTS, NHP2, PFN2, ARHGDIA, LRPPRC, GSK3B, CDIPT, TALDO1, ATP2A2, ANK3, SPIN1, FMN2, TMED10, RPS4X, RRP1B, RRAS, WDR74, CDH2, RAB23, PGM1, SYNCRIP, AASS, GTF3C2, PDHA1, PARD3, RPL9, FKBP8, NIP7, DNAJA3, COQ9, RACGAP1, PITHD1, AAAS, COPS3, CD59, LMAN1, EHBP1, MOV10, SLTM, TP53BP2, HNRNPH2, TOLLIP, MRPS23, PSMA3, MTCH2, EFHD1, GNAI1, XRCC6, HP1BP3, STRAP, NPM1, SH3GL1, NGDN, FCHO2, CYRIB, DNAJB11, SNRNP40, H1-2, TRMT1L, CMAS, RCN1, ALDH7A1, NHERF2, CALD1, KIF2A, TFRC, PPIF, IBA57, DDX47, SCD, TAF15, CNBP, FTSJ3, RP9, GPC4, ATP5F1B, PARK7, PHF5A, TMOD3, ACTB, UMPS, PTPRF, RACK1, BUD31, CCT4, RNF5, ADAP1, RTTN, GNA11, TAF4, RALY, WARS1, COPS6, GNAI2, KCTD12, TARS2, ACAA1, ARPC1A, CIT, SAE1, ACADM, PIN4, RAE1, FKBP4, RBM17, DDX52, PKP4, ACTR2, RNASEH2C, CLINT1, CKAP5, PSMC1, VLDLR, EXOSC1, SLC25A5, ZC3HAV1L, PSMB3, ATXN2L, PDLIM4, TOP1, STXBP4, RAP2A, EEF2, HNRNPH1, SDCBP, SMC3, SRPRA, TPM1, ARCN1, NUCLEOLIN, PSMD13, SND1, RAVER1, DAPK3, IGF2BP1, PRNP, EPRS1, SLC25A10, ARHGAP29, FTO, SNU13, SRRT, SORD, RPL18A, SRSF6, CCDC22, SRSF7, SORBS1, CSRP2, MRPS31, EIF3F, LSM2, RAB5B, AIMP2, DNAJB6, SH3BGRL, MYO1B, CKMT1A, CBS, EIF3B, CYC1, RCC2, EIF4E, PIK3C2A, OSTC, SFXN1, HADH, POLA2, EXOC2, ABCF1, STAU1, NCAPG, MCM5, RCN2, TES, CNOT7, HLA-C, PSMB5, STK26, ZYX, HMGN1, SPTBN1, TRIP6, HYCC1, CPOX, RBM3, GMPPA, ATP5PO, RAI14, RPS21, SSR3, MCM2, RAB11FIP1, DDX20, SF3B2, CCT3, GAS2L3, PRPS2, GNG12, NELFA, PALS1, RSPRY1, ARID1A, RAP1A, DBN1, GPS1, HSD17B4, MPRIP, QPRT, SFXN4, POLR1F, UGGT1, ADD2, ATXN10, LAMTOR1, TBC1D24, CLIC1, ALDOC, CDC42, DHX36, KIF5B, JAK1, NDFIP1, METAP2, SRSF3, NUP160, IDH3A, EEF1D, HMGN5, IMPDH1, PAICS, GNL2, LYN, SHMT2, EXOSC6, GTF2I, RFLNB, MYO19, RIOX2, BAG6, SKIC8, PBDC1, EPB41, TRIR, COPA, POLE, DCAF7, URB1, DDX54, SF3B1, RHOB, RPLP2, GNAO1, SSRP1, RAB7A, TCOF1, UPF3B, NARS1, PSMA4, PSMC2, HEATR1, SOAT1, THOC3, RPRD1B, LLGL1, PSMC3, CRNKL1, KCMF1, EPB41L2, KIF14, ILF2, NUP93, CALR, AK1, ABRACL, SNAP23, DDX27, BCCIP, SNRPD3, MCM7, DCPS, AP1B1, TBCB, CS, PABPC4, WDR59, MTDH, MYH9, HNRNPF, GAK, PSMA1, MDH1, DAPK1, MRPL23, PSMD1, NOLC1, H4C1, EIF4A3, SLC29A1, PAFAH1B2, DSCC1, NOC2L, DIS3, EEPD1, G3BP2, RPL7A, TPM3, TOP2B, PDIA6, CYB5B, ARVCF, PALM2AKAP2, RPS8, BAG3, RPL7, TMED9, BTF3L4, POLE2, ARHGEF40, WWTR1, TANC2, EIF3L, RPL24, NDUFS1, ADSL, PTPN13, RAD50, MRPS35, EFNA5, EEF1G, ADD1, RPL35A, ELAVL1, HNRNPU, NKRF, GEMIN2, OPA1, AP2M1, API5, NDUFAF4, TBC1D10B, CTCF, CCDC12, MYADM, DNMT1, RBM15, INPP5A, RPS7, GMEB2, APRT, PDLIM7, CNOT2, RPP40, PNP, PUM3, DSC2, HNRNPD, RPS16, PROCR, RNPS1, PPIL1, RPL27, CAND1, PPP1CB, FASN, DCTN4, CSNK1A1, ASNS, LRRC59, STIP1, KCTD2, THOC2, BRD9, ANP32B, DAAM1, GHITM, CSTB, RPL19, PAG1, ESD, LIN7C, CHCHD3, POLR2H, CCT2, PRMT1, NMD3, ACAP2, ATAD3A, TSNAX, NUP50, SOD2, PRKCSH, DDX17, WASF1, GTPBP1, KPNA6, NIBAN2, MSN, PFKL, DNAJC2, GIPC1, PRPF3, NIFK, PEX5, FBLL1, PRKAR1A, CPSF6, TUBB4A, CSTF3, KCTD5, MOGS, PDHB, SESTD1, CKB, RAB35, MTMR14, COPE, S100A8, NDUFS8, SQSTM1, RAB8A, KPNA2, TLN1, RPS11, BCL7A, MAPRE2, NUP107, MRTO4, DDX5, CCT6A, DCUN1D3, RPL6, C1QBP, HMGA1, SEC13, EIF5B, EFHD2, SMC1A, LTA4H, IMPDH2, NSUN2, GRSF1, PRP4K, WDR5, CDV3, SEC22B, AAGAB, IMP3, HSPA4L, AIF1L, PSMA5, USP10, GBE1, SAMM50, NELFCD, DKC1, MYL6B, UTP3, FANCI, CACYBP, TBL2, WDHD1, PKP2, NUP133, RDX, EMC1, C1orf35, RPL8, HMCN1, PPP2R1A, UBAP2L, PLEKHG3, AHSA1, CAPZA2, TMED5, ALDH1B1, YTHDC2, SNRNP70, PHB2, MKI67, PSIP1, MRPS22, ULBP3, HNRNPA0, SUGT1, H3C15, EFR3B, KPNA3, TRA2B, CTTNBP2NL, REPS1, ARPC5, RPL23, CDK5, WDR1, BAZ1B, PFAS, TIMELESS, PAWR, USP6NL, ETFA, MDC1, BMS1, SNX27, XPA, MFGE8, PNKP, SUB1, SNRPB2, VASP, SMPD4, BTF3, NUP98, LMNB2, PGAM1, MED15, INPPL1, MYO18A, IARS2, PUF60, TRIM27, SCRIB, GJC1, DEK, LUZP1, TLN2, PSAT1, NUP58, TTC28, RPS18, ATP6V0C, EIF2A, GOLGB1, PARP1, HMGB2, PDCD5, SNW1, PLCD3, VDAC1, LCP1, CRLF3, NAP1L4, KIAA1671, MOB4, DCTN6, GMEB1, TOP2A, SGPL1, ERO1A, TNKS, SCCPDH, FLOT1, RPP30, FLNC, TPR, HADHB, COPS8, FAF2, TXNDC5, ATP6V1A, ARPC3, LARS1, NOC4L, STX4, ECHS1, WDR12, EIF4A2, MLF2, PRPF4, YWHAH, MPG, MFAP1, POLR1C, BCKDK, PRDX4, EIF2S2, NFS1, EXOC1, KIF2C, CYB5R3, MRPS24, TAOK1, VAPA, DPM1, MSH6, COPS5, DST, RPS23, PELO, SARNP, JUP, GAPDH, PPA1, FUS, AP2S1, CPSF2, HNRNPUL2, NOP58, KRR1, PRIM2, ITPR1, PRKAR2A, TMEM33, PHKG2, SMARCA5, MYO5B, CNTN1, POLR2B, TCEA1, CA2, ACP1, FTSJ1, PCBP3, STOML2, DNAJB4, AKAP8L, HADHA, DHRS7B, PSMC4, ABCF2, PDLIM1, RPS5, ACTN4, HDAC2, FIS1, MYBBP1A, NAP1L1, STK38, CDC42EP1, HMGB3, MRPS17, EMD, SART1, EIF4B, RPL13A, COX4I1, RNF41, VPS35L, SH3PXD2B, RFX7, IMMT, VCP, TOMM40, NOP2, PSMD4, RPRD1A, CTNNA2, N4BP3, DNAH6, MGST2, CDC50A, HNRNPDL, GFM1, PSMD7, STOM, TJP2, PEX14, USP7, CDC42BPB, PPM1G, FYN, PIK3R2, TRA2A, CAPZB, ANKRD27, RAD23B, CSNK2A2, INA, TPI1, ATXN2, LANCL2, BOP1, GIPC2, NDUFA9, RPL22, POLD1, HNRNPM, MARK2, AFAP1L1, CCT5, CAMSAP3, RPS6, LUC7L3, ATP5F1C, LRRC1, GJA1, GPX1, MYO5C, TOM1L2, PPM1B, SEC24C, TRIM21, TSR1, COPS7B, IFRD2, DDX51, EIF3D, PHLDB1, NDRG1, ARHGEF17, FARSA, PPP1R12A, XPR1, SYNE1, CSNK1G3, RHEB, ATP11C, DNAJC11, GPC6, NOM1, STXBP3, MRPS14, MTX2, DDX41, MYO1E, CTPS1, CRKL, PLRG1, SAMHD1, POLR1G, RBM10, IVNS1ABP, TTLL12, ALDH18A1, SF3A2, P4HA2, EHD1, WDR18, MPP2, TUBB6, NCAPD2, GNL3, EIF3A, LRRC57, DNAJB1, TEAD4, LYPLA2, RPN1, H3-3A, FLOT2, PGK1, SSH2, AIFM1, SRSF1, TOMM22, RPL22L1, ATP1A1, SIPA1, SMNDC1, ATP5F1A, ANTXR1, WDR77, ABLIM1, NME1, NCKAP1, NOTCH2, SPECC1, NUDT21, MEAK7, CAPNS1, ARHGEF1, GNAI3, CD55, STUB1, FLNA, ERBIN, RAB34, H1-0, DDX50, RPL38, MRE11, ATP5MF, PA2G4, NASP, SLC16A1, THRAP3, SUMO1, RBM25, HNRNPA3, AP2B1, SMPDL3B, HMOX2, RPTOR, FSCN1, CSNK1G2, NUMB, AARS1, MBNL1, UBE2I, SLC1A5, DLD, PSMG1, PSMD14, PSMB1, CAPZA1, PSMD2, DDA1, DDX24, SRC, PDIA3, TWF1, GLYR1, TMOD1, CSE1L, EIF4G2, CRACD, G3BP1, SRP9, FAM89A, APEX1, RRP12, TEAD1, BYSL, ORC2, NAT10, PSMD10, MOB2, EZR, RIOK1, LSM4, PSPC1, BABAM1, RPS19, PLS3, PEBP1, GNB4, DAZAP1, NOP9, TEKT5, DNAJA2, IPO9, CARM1, TMEM205, RRP9, ASMTL, PNO1, MRPS25, MLEC, DDX39A, MRPS18B, HACD3, QPCTL, PWP1, CPSF3, RPL18, EXOC7, PTRH2, RAC3, CHTOP, RAB21, UBE2M, EEF1B2, GSR, FAU, RTRAF, SRSF2, EIF6, PGAM5, CTBP1, CA8, SH3BGRL2, CAPRIN1, CCT7, STRN, NKAP, USP39, PTGES3, PSMA7, BCLAF1, RPS3A, SLC2A1, TUBB4B, GOLGA7, AURKB, GNA13, PTPN14, WDR43, YBX3, AGL, RPL30, RPL36, CARHSP1, GALK1, COPB1, MMS19, GPC3, EXOC4, CCT6B, CAPN15, EDC4, IPO4, MYLK, SHC1, CUL5, DOCK7, GCN1, RPN2, RPA2, MPHOSPH10, NRN1, PRC1, MOXD1, GTF3C3, EIF3K, PDCD2L, ITPR2, PAFAH1B1, PQBP1, VPS4A, DLAT, NDUFB10, LUC7L, ECH1, WTAP, NUP35, DAB2, DIAPH1, MCTS1, EPS15L1, BRIX1, HSP90AA1, RRBP1, PKM, NBN, CORO1B, SPTBN2, RBBP7, CHCHD6, PCNA, PPP1CA, MAPRE1, YWHAB, DCTN2, SLC3A2, ABI1, OLA1, DHX16, LRRFIP1, EFR3A, XRCC5, AHNAK, CNIH4, AFDN, SLC25A6, MACROH2A1, PSMD8, CYCS, HNRNPLL, MAGI1, MICAL3, XPO5, H1-10, ADSS2, GSTM3, METAP1, TRIM28, MRPS26, TFB1M, VPS35, LDHA, PDIA4, RPS25, CNOT9, ZNF207, CANX, ROMO1, TCERG1, TMPO, PRKAG1, SF3A1, SIPA1L1, U2SURP, ERC1, GMFB, SEC23IP, SSR4, DYNC1I2, CAMKV, PRPF31, TEX10, WDR6, CNOT11, PRPF39, SLC25A11, PPIA, PSMA6, PWP2, MTHFD1, KRAS, TPP1, PHB1, CEP55, RFTN1, KIDINS220, PRMT5, USP14, SEH1L, RAB14, NEDD4L, GSPT2, GDI2, EFTUD2, PPP1R12B, RPA1, MSH3, SLC26A6, YWHAZ, MTCH1, MCM3, ATP5MG, FUBP3, LBR, RPL35, NDUFA13, CTNNB1, BCAP31, PAIP1, LARP4, HDHD5, PPP1R9A, UTRN, CLTC, SSB, OTUD4, CHMP6, LONP2, GOT2, LRRC47, CBX5, TCP1, SNX9, MGST3, YWHAE, EIF3E, TRPM4, STK3, FEN1, UTP4, MRPL24, CUL4B, DHPS, NUP155, FXR2, RAP1B, TRAFD1, EWSR1, XPO1, POLR1E, CCAR2, ADD3, TIMM50, LMNB1, MACROH2A2, SRM, MRPS34, EXOC6B, COPG1, LYAR, ACAT1, EGLN1, TUBB8, EHD4, HSP90B1, PSMD12, GPATCH4, RAP2C, BPNT1, CYFIP2, FBXO17, PAK4, EIF1AX, RSBN1, NF2, COPS2, SH3BP4, HOMER2, TBC1D4, RSRC2, FHOD1, AGO2, GLO1, GINS2, CEPT1, PKN2, QKI, FHL1, MARK1, PPM1F, GCLM, IGF2BP3, ACTN1, PRKCI, PPP6R1, LZTS3, IKBKG, SPINDOC, YTHDF2, FXR1, PPIB, LIMA1, SRP68, AGPS, POLR3A, GNAS, LUC7L2, ARPC4, RAP2B, CAMK2D, LAMTOR3, AFAP1, PPP2R5D, PFKFB3, ACIN1, RCL1, PHKB, FARP2, PPP1R9B, INF2, SDHA, UCHL1, MIF, GLRX3, ARHGAP39, SURF4, DHX15, ATP5F1D, RPS29, EXD2, PTPRG, HNRNPK, RBM26, EXOSC2, UBTD1, CUL1, DOCK11, HOMER1, HDGF, VARS1, ANKFY1, HMGB1, PDAP1, MTREX, RRP15, ABI2, RANBP1, HSD17B10, RPL23A, SRGAP2, SNRPC, PRPSAP1, ARHGEF11, NEFL, PREP, RPL31, RPL32, PPP5C, RPL3, RPS3, KIF3A, NUP85, ESYT2, LLPH, PSMD11, EXOSC3, ALDH5A1, CDKN2A, AK2, UCHL5, EIF4A1, CCT8, PI4KA, ADAP2, FKBP1A, PSD3, VDAC2, PCDH7, TPT1, PLS1, MAP4, CARMIL1, IQGAP1, PRDX6, KHDRBS1, AMPD2, IQGAP2, PCBP2, RPS17, PPFIBP1, COBL, ULBP2, ACTR10, CAMK2G, ARPC5L, ITPR3, HSPA8, RPLP1, MYH14, CNN3, RPL37A, ACOT9, TBC1D2B, PRPF8, KPNA4, MRPL12, MSH2, UNC45A, MRPS9, RPL11, SMARCC1, HPRT1, WDR36, WDR3, IDH2, PARN, RPS14, TOMM7, CLIC4, PTCD3, KNOP1, WDR82, TUBB, PSMB4, BAIAP2, EXOSC4, RANBP2, ERH, COPS4, COMMD1, DHX30, POM121C, KRT18, GTPBP4, NUP214, KARS1, EBP, CDC42BPA, PSMC5, NDUFS7, CUL2, AKAP8, PHLDB2, UBE2J2, SRRM2, MCM6, CDK4, SMU1, CASK, KPNA1, PLEKHA5, GTF3C1, RPL17, EPB41L3, ARHGAP23, DCTN5, RARS1, ARRB2, UTP15, TRIP12, PCBP1, TMED7, HSPH1, PLK1, DNAJC7, CMSS1, EIF3M, TUT4, PHGDH, NTPCR, CGN, FKBP3, BZW1, COTL1, ARF4, IQGAP3, CNOT12, DHCR7, BOLA2, POLR2E, DYNLL1, SSH1, BAG2, NUP42, RRM1, RTCB, RP2, HNRNPL, HBS1L, RAN, TAOK2, TSPO, RNMT, RBBP4, RPL5, SERPINH1, MYO10, CNP, XRN2, NUP153, MYO1D, TUBAL3, RALB, ACLY
Column: 41467_2025_64380_MOESM3_ESM.xlsx-List_of_protein_groups_10112023-Gene_names

Paper: PMC12540712
